Paper: PMC9428847
Gene lists read by software from the paper's tables and supplementary files (Rummagene). Names were converted to human gene symbols, whatever the organism studied; row order is not kept.

Column: mmc1.xlsx-Sheet1-Table_S1_The_information_of_library_genes_and_sgRNAs_generated_in_this_study_related_to_preparation_two
Caption: The genes, sgRNAs and corresponding sources for generating our library are listed in the **Table S1**  Table S1. The information of library (genes and sgRNAs) generated in this study, related to preparation two
Genes (56): ABL1, ADRA1B, AKT1, ALK, AR, ATM, ATR, AURKC, BCL2, BRAF, BRD4, CDK12, CDK6, CHEK1, CHEK2, CSF1R, CSNK2A1, EDIL3, EGFR, ERBB2, FGFR2, FLT1, FLT4, HDAC1, HDAC2, HSP90AA1, IL1RAP, JAK2, KDM6B, KDR, KIT, MAP2K1, MAPK1, MDM2, MET, NCAM1, NR3C1, PARP1, PARP2, PDGFRA, PDGFRB, PIK3CD, PIK3CG, PTGFR, PTGS2, RET, ROCK2, SATB2, SOST, SRC, STAT1, TEAD1, TEAD4, TOP1, WEE1, YAP1
